Paper: PMC3706831 (part 2 of 2)
Source: Rummagene, which extracts columns of genes from supplementary tables. Genes are given as human symbols even where the study used another organism, and not in the table's order.

Column: gm444-S1.XLSX-RA-OAorNL-AA06
Genes (1952): OR10J1, TRIM6, IFRD1, KY, ARPP21, RPH3AL, CYP21A2, AP5B1, DHX15, NID1, B3GNT7, CEP164, FTH1, PSMA4, CARD6, CORIN, ANO6, NAV1, KLK11, ZP3, CRY1, DLL4, CD74, DEGS2, ESRP2, COQ8B, MYEF2, MCF2, ST3GAL4, TTC22, PPP1R18, MUCL3, WSB2, RUFY3, LDB3, DMBX1, GAS7, AP1G1, SEC14L4, VGLL4, PIWIL2, SRGAP2, JDP2, IL17REL, FAM135B, DHRS4, TMPRSS11E, TBX10, CNTN6, EMB, C3AR1, MARCKSL1, COMP, LRRC15, ATP5F1A, GRAMD2B, SLC36A2, GJD3, NUDT4, FOXO1, CTTN, KRT6A, MTA1, HSF2BP, ZBTB7C, CFAP97D1, FAM217B, DESI1, SBSN, FAABTP, CETN1, RNF114, TXNDC15, PXDNL, HEMGN, GMPR, ARL4C, NOTO, FOXJ1, ZBTB32, TBX2, RUNX1, LSM3, DHRS9, TMEM225, HES5, PAMR1, PIK3R1, PLCB2, PDYN, FBXL22, KCNE3, ABTB3, RAPGEF4, CCRL2, CHN2, NPY1R, SERF2, TMEM237, CSTB, HLA-DPB1, MCMDC2, KCNA3, AMBRA1, PLEKHG7, RNF222, SLC16A5, SPON2, RFT1, TWIST1, ABHD17C, LMF1, CLEC3B, PCTP, WFIKKN1, WWC2, SPATA12, PLEKHA4, SOX2, DOK1, SLC10A4, THSD7A, IL17RD, OR10G4, ANKRD37, KRT32, GAREM1, ACP3, KCNH2, KRTAP12-4, LACTB2, TXNRD2, CXCL10, TNNC1, PRM1, ANGPT2, KRT2, DRD3, SPPL3, OPRPN, CAV3, CATSPERB, LY6D, DLGAP2, LIMS2, LZTS3, ARHGEF37, IL12B, EDIL3, TCF23, STON2, KCNT1, ZP1, CDH26, GLA, PLEC, INPP5A, P3H4, MROH7, TMIE, NOX4, CSTPP1, ANK1, OR6T1, OR10X1, SPATA32, LIMK1, DDR1, ENDOU, DCAF4, LAG3, PHLDB1, CD248, SEC14L3, DPEP1, CCDC8, FCRL6, ASCL2, MAP1LC3B2, HERC5, RARRES1, DEFB1, SGMS2, BIRC7, TGM3, SGK2, KLRC2, TOM1L1, FGD4, STEAP2, CHIA, CHST9, GPBAR1, ATXN7L2, STK10, PATL1, ZNF215, AFDN, PLA2G2A, NNMT, P2RY2, NHERF2, SUN2, FNDC11, TMEM37, TRIM22, KCTD7, MGP, UPRT, IGF2R, TMEM95, USP54, LAMB3, DAOA, ATP10A, CAPG, LRRC56, NADK, MYPN, MGST1, DOCK3, TMEM100, PTPN7, DGLUCY, FGF20, SERPINA1, MTHFSD, COLEC11, DMRTA2, BAG3, FAS, CAP2, LGI1, INSR, AQP10, FARP1, TNFAIP2, SH3RF1, PLEKHG6, P2RX6, CSPG4, RBFOX3, ANGPTL6, XRCC6, HSD17B14, MGAT3, GLIS3, TMEM121, LAMA4, CDC42SE1, MAF, SLC35G2, SEC14L1, DGKA, PAK6, HRAS, DCN, LDLRAD4, TRAF6, SLC4A7, PROKR1, BRD4, GIMAP4, EXOC3L1, ATL1, RTP4, ZNF844, NEXN, CLDN25, ZNF92, PNMT, PPP1R17, MAGED1, RASSF5, LHPP, BACH1, RTBDN, ZP2, RAB19, NDUFAF3, RASSF9, CKMT2, GPR108, KRTAP16-1, SYNPO, RASSF2, FRMD8, PHACTR2, MYOG, ZSWIM6, MYO15A, GON4L, CCR2, SPEM1, NAPG, NR2E3, MYH7, MFSD6L, PRG4, SYNC, MBD4, POU2F1, TANC1, CNTFR, LYRM9, COBL, REC8, KRTAP3-1, ABHD8, FAM111B, RNF112, AFAP1, SSC5D, FXYD3, CASKIN2, PTK6, DLX4, AQP1, SMIM5, COX14, PLEKHG1, ELAVL4, CNTNAP4, SLC43A3, KRTAP9-8, MYMK, COL12A1, SLC52A3, TCIRG1, IFITM1, TGIF2, HTRA1, SMOC2, HDAC11, CNP, RAET1E, GFAP, CD274, LMNA, ARL8B, SCRN1, FBLIM1, FBN3, ANO3, COL1A2, HCRTR1, ARMC3, SYNE1, FAM8A1, HK2, CLPSL2, ABR, CHRNB4, ACCSL, MUC12, XKR9, PRXL2A, CTHRC1, GARIN3, PISD, NOS3, FGF19, SLITRK2, LRRC27, SH2D2A, SLC26A4, TAF5, LRRC32, CASP8, MS4A3, MAGI2, SLC47A2, TRIM34, DHRS3, ANOS1, TMEM145, SOCS5, PLAAT4, MTIF3, LPCAT2, PROCR, ASB10, DMKN, SMG6, DEAF1, APOLD1, GRHL3, MAP3K8, CD38, SMAD3, ESCO2, VCX2, C1QB, MYF6, TPRG1, CADM3, MTMR11, EPGN, MATR3, PLXNB1, COLQ, NME2, IRF8, TREM1, OTOL1, MISP, IMPA2, TBX6, ZNF212, ZDHHC12, USP44, IL32, TTLL6, LGI4, SLC16A3, SEMA3B, PHETA1, TMEM45A, SH2D3C, NRROS, SRGN, TLE2, GPR55, TNPO1, LYZL4, CCDC83, TGFBR1, H6PD, SFRP5, TAS2R20, HHIPL1, AKR1C2, APOM, NFYB, SCNN1B, STARD13, DTHD1, FSCN1, FAM131A, GPT, PAPPA2, EEF1D, CX3CL1, IFI16, SLC4A8, APOBEC3G, SLMAP, GDNF, NALCN, DCPS, THAP4, YBEY, PRSS54, CYTIP, CACNA1E, SIT1, LTBP4, MEOX1, NOTCH4, SLC34A1, H4C4, KHK, CFD, APC, SLC14A1, SNAI2, FAM20B, SLC67A1, MT1H, TMEM98, IL31RA, MRPL34, WDR59, TBC1D9B, MRPL55, SPOCK3, CSGALNACT1, COL16A1, PDE6B, TH, KCNE1, ESR1, SLC22A4, E2F4, PNPLA2, TEX26, SLAMF8, SGIP1, BMX, TRAPPC3, NFATC3, R3HDM2, GALNT12, EDNRB, HDAC9, NT5C2, NTRK1, PRR4, RFFL, DNASE1, ACSL3, MPC1, LOXL3, TMEM88, CSF1, CPNE5, CRIM1, FRK, ATP1A1, FOXC1, NOC2L, KCNS3, ACP6, NISCH, RFLNA, SPACA5, FMN1, VPS18, GJC2, GREP1, STK24, CD40, LIPE, MXRA8, LPP, FNDC9, PEBP4, TGFB1I1, GRB7, CD300LB, AXIN2, SPMIP10, C16orf96, FGFR2, YPEL4, GLIPR1, DCDC2B, SPAG6, PPP1CC, MIA2, CASQ1, MSI2, BRF1, AKAP12, SMCO4, SZRD1, CTSK, SLC1A2, ALDH3A1, LY9, BUD31, GJB2, BMP4, OR10H2, ZBTB18, PGLYRP3, PLA1A, PRRT1, LMO2, GPR179, SLC44A4, H4C1, TAGLN, ADAMTS12, UQCC5, KIRREL3, TEX12, SLC4A1, GAS2, VWA2, CCL18, SULT2B1, CLEC11A, UPK1B, IRX3, CEP85L, CILP, NAV2, NCCRP1, LIN28B, TEF, MAP3K1, NHERF1, CDC42EP1, MYL9, KCNA2, RGMA, FGF1, RNF39, GPX3, PROC, DEFB115, LSMEM1, IL12RB1, KRT19, LOC728743, XKR5, SKIL, C11orf21, WNT10B, TRIO, WDR6, CDC42EP3, IMMP2L, CDSN, PRDM6, SLA, HCRT, SEC31B, DLG1, CDK5, KDF1, KRT75, LMO7, CTF1, KAZN, UNC13D, CREM, MYO18A, TMEM235, TGFBR3, AFAP1L2, RIPK1, ITGA10, HHAT, TSC22D2, B3GNT8, CD177, NPR3, MEFV, SPRR4, ADAMTS4, SAA2-SAA4, SCARF1, ATF7, ZNF22, MAFA, SP7, AP2A2, SRRM3, CARD16, DCD, LIMD1, HGS, HHATL, NXF1, WFDC11, SOX15, FAM110A, RCC2, SMIM3, FBXW7, PAM, HNF1A, CARD11, HLA-DMA, CHD3, MMP27, DYNLT4, ELK4, NCAM2, PLEKHG5, SUSD2, SYBU, ABRA, ATP1A4, LMX1A, TAP1, RP1L1, LASP1, CSRNP1, MYF5, PCDHAC2, DDX19B, MALL, G6PC1, NPHS2, FOXF2, TPRN, LPL, SLC29A1, KCNJ14, ARHGEF3, ID3, GNE, C4BPA, PAXBP1, SLC24A5, TNFRSF6B, KRT8, AK4, RHOJ, ERN1, CACNB2, SLC22A11, MAST2, SELENBP1, EIF4G1, ESM1, FPR2, BCL7C, CD96, DMAP1, FAM187B, RNF144B, KNCN, SLC2A2, CALHM5, SDCBP2, CILP2, PPP2R2B, AKAP19, DUSP6, DVL1, STAG3, OR6P1, TEX15, CPNE2, EHD4, GPER1, ADAM32, GUK1, PDE10A, APOBEC3B, SAA1, BFSP1, AMPD2, CLCF1, SDK2, FOXD2, CYP1A1, FMNL1, SEMA5B, MPPE1, CCDC62, TMCO6, HKDC1, MFAP2, CNTN2, CABLES1, GCNT1, ZHX3, IL18BP, FZD6, PYM1, FLNC, TCERG1L, TACC2, MICAL2, RPL26L1, CBFB, SAA2, TMEM92, ACSM5, DMP1, BRD2, DLEC1, ARAP1, MMRN1, MYBPH, UGT2B7, CD93, TNS3, CHCT1, P2RY6, RAB29, TMOD4, CYSLTR1, PDE4DIP, GRB10, DCC, UXS1, SPATS2, TSPAN10, ISG20, HEYL, ZNF267, CYP3A5, IGSF6, NRAP, ABCA6, LCN2, S100A14, ETS1, GRAMD1A, NPAS2, TRABD, ACOX2, CNGA3, IFNGR2, HPD, ALOX12, TNFSF8, POLR1G, LRMDA, TNFRSF18, HLA-DPA1, MID1, PYCARD, GRAMD1B, CEBPA, HMX2, MGAT1, CLEC3A, PARVG, S100A9, ZNF83, KRT26, BICRAL, WNT3, MT1G, STEAP4, RIN2, UCN3, TRIP10, HOXC4, LCP2, EPS8L1, FXYD1, COLEC12, GALNT6, ADGRD1, ARRB1, ADCY6, SPACA4, NOTCH3, DLX6, NCOA7, PRR35, ENC1, SETX, DPF1, EDARADD, CLDN11, CPA1, SCML4, CRACR2A, MBL2, KCNU1, JUP, BEST1, DCBLD1, DERL1, SENP8, INTS12, THY1, SLC38A2, PDE4D, MAL2, ASPH, LAMA2, GC, PMEPA1, PDZK1IP1, ALDOB, SH3BGRL3, GCLC, SLC25A45, MSRB3, ALDH3B1, SHANK2, C4A, KANK2, CEP97, RPSA2, ST6GALNAC2, CSNK2B, EXOC3L4, BTBD19, CD164L2, RBP5, MSMP, TAS2R1, OSR2, MGAT5B, METAP1, ATP2C1, FBXO44, DALRD3, TLR1, DST, WAC, GRIA1, CIMIP4, MYOZ2, GPR62, EFHD1, C22orf15, SLC4A2, PRDX1, ZMYND10, ITGA4, BEST3, ANO7, PYCR1, VANGL1, AGTR1, SGCG, WBP1L, NEDD4L, TLX1, WIPF1, SCUBE1, MAL, CLDN15, TNNI3, LARP4, MYBPC1, KIZ, PITPNM3, MSX2, COMMD1, HAUS1, ZNF436, TMEM131L, MMP13, CD180, ABCC12, TAGAP, GPSM1, SYNPO2, RANGAP1, CMKLR2, MMP19, SLC20A2, CDH11, FABP4, ARHGEF7, KCNS1, HOXA1, OBSCN, S100A5, TRIM66, LCMT1, GREB1, ADAMTS15, TBXT, IGF1, RADX, HMOX2, LIPA, CHRM5, CFAP251, CLDN12, LTF, SDK1, ABCG1, TES, ELF1, CA9, WNT10A, ACVRL1, DHRS7, CYB561, LOXL4, IPO5, ATL3, VWF, CABP2, TBR1, LBH, FGFBP2, C10orf71, LAIR1, GGH, GNG2, HMOX1, FAM180B, RTKN, ZC3H12D, TTLL10, SOD1, CRIP1, SCPEP1, ZNF280C, SPATA31E1, DCHS1, MCCD1, BMAL2, LIN9, UNC45A, NRXN2, POMC, OR6Y1, UBXN11, FOXL1, ERMAP, AMPD3, H3C1, KRTAP2-1, PARVB, GIPC1, MYL5, GSG1, KCNAB1, PCK1, CHST6, DNAJC7, DPYSL5, STAP2, ACP5, NNAT, USP46, POU2AF3, CD81, MYOZ3, APOH, SS18L2, SPATA2L, SH3BP2, ITPKC, ST3GAL1, CCDC25, TSGA10, BLVRA, OPRM1, SYN3, ATP5MGL, KCNIP1, STON1-GTF2A1L, GPR183, ITGA7, DUSP3, SHISA6, SLC23A1, VPS52, PAPPA, TRIM2, ADAT3, ELMO1, ANXA6, SLC22A17, FCMR, TBC1D21, ELMO3, PPAN, ADIRF, CAV2, POTED, BLCAP, LMBRD1, ZNF638, TRIB2, PCGF5, NPTXR, CLEC12A, KLC2, CALCRL, PTH2, FITM1, RNH1, GATAD2B, PAPSS2, CDKL2, RHOBTB1, SP9, TCF21, C8A, NOD2, OR4D2, TRIL, NEK6, PIEZO2, ASAH2B, SIGLEC1, ADCK5, ICAM4, MBNL1, CDH5, LGALS12, LYNX1, TREH, EDDM3A, CDK16, CELF3, OVCH2, LTC4S, CCDC198, MGAT4B, THBS4, TNIP2, SUN1, EIF2D, PRX, KRT17, CFAP95, TACR2, THEM5, FSCN2, MPP4, ARHGAP42, ARHGAP45, MITF, COL23A1, LNX1, NCOA6, IZUMO1, EIF5A2, CLIC2, TMEM119, PLA2G3, BEGAIN, GPR88, C15orf61, MATN2, FAM228B, PRDM11, TIMP3, SLC9B2, MCM3AP, CCDC117, TRAK1, SLC45A1, EEF2, TRIM59, CCM2, CLSTN3, TCEA2, C1QTNF8, TMEM232, CRYM, DPYSL2, POU2AF1, CALHM3, RRAGB, SLC19A1, ATP6V1C1, CA4, FHL2, S100Z, GRXCR1, TLR4, PSTPIP1, DEF6, FURIN, CTRB1, THUMPD2, ITGBL1, SMG9, ZNF438, FERD3L, PCDHB2, MGARP, DPH1, PLCZ1, NEUROD6, BHLHE22, STX1B, OR4A16, TRIM41, DEFB113, FKBP5, MDC1, ALAS1, PHPT1, APCDD1, ALPK3, ATF3, SLC39A8, WDR90, PTPRK, RNF187, IL1RN, CYS1, ZFAT, HSPA2, KRTAP4-9, COMMD3-BMI1, IQCJ, ADAM10, ERRFI1, C1orf35, DAPK3, ATP6V1E2, HSPG2, LEFTY2, ACAP3, SLCO4A1, RNPS1, JAZF1, CD34, OCSTAMP, VSIG4, GARIN5B, IVL, ANGPTL5, ABL2, FOSL1, CNKSR1, BDKRB2, TRAF3IP2, RRAD, SPRR2D, KRTAP17-1, IL1B, FRAS1, KDM2B, UACA, TSPYL4, RNF182, CIZ1, ENPP6, IL22RA1, PSD3, KIAA1671, CREB5, ADCY3, BRICD5, CCDC86, CUL7, TRIP4, AQP9, UGT2A3, SSH1, H1-1, TMEM204, NEURL3, NCEH1, IL33R, PSMD5, DHRS7C, ACSL1, SNRK, ELF3, FAM124A, TBX15, BANP, LHFPL2, ENPP3, FBXO3, MTO1, DCT, SCD, BPI, CYP27B1, DDAH1, TYSND1, SV2A, CRY2, TNXB, DRC1, NDRG1, KRTAP1-5, TRIM40, IRS1, PDCD1LG2, WFDC6, TNNC2, CCR7, TRIM29, EFR3A, SIRPG, MKX, DMBT1, PANX3, DNTTIP1, TP63, PCDHGC3, ADCY2, ARHGEF25, OPN1SW, ROBO4, SMU1, KRTAP26-1, LCAT, MARK2, RHBDF2, MMRN2, PHYHD1, GDPD3, CLCNKA, EVA1A, RHOD, MYLK2, NCS1, GPR75-ASB3, FLI1, KRT23, SSC4D, AIM2, TP53AIP1, ARHGAP24, GFI1, SERPINA6, CXXC5, EIF2AK4, OAS3, NRARP, PLXNB2, SEMA3A, HTRA4, MBP, PSORS1C1, NXPH2, PAN2, PEAK3, PODXL2, SAMD10, ZFTRAF1, POU6F1, ST14, VPREB1, NPEPL1, FCHSD1, ENAH, CAPS, PCYT2, SLC30A1, DRC11, SPDYE4, RNF208, TMEM212, DDAH2, TCAP, IL18, APBA2, SPARCL1, TMEM196, CCDC80, DOCK9, EPPK1, C10orf105, DAPL1, FPR3, RNF103-CHMP3, CKB, CSN3, C17orf58, COX6B2, OXT, NUMB, PCBD1, RASAL1, SPRED2, CCDC22, SLC25A47, EVI2A, FOXP1, HLA-DRB1, SRSF3, PMAIP1, CHI3L2, TOX2, SLC39A7, UNKL, FGD5, GSTCD, GTSF1, NMNAT2, VWA1, UCN, CDT1, FRMD4B, GOLGA4, TNNT3, EVX1, SDHAF1, OR5D13, PPP1R13L, RNASE2, BATF, MIA, CXCL6, COL9A3, GBX1, MCC, VSTM5, TREM2, PRKAG3, SLPI, LGR6, RFX8, ADAM33, MYH1, PPDPFL, MRPS28, ITPRID1, ZDHHC17, IQCJ-SCHIP1, TLE6, SESTD1, C14orf180, ZBTB21, SGCA, FABP5, PDE1A, LMO3, DLX3, TRIM69, SCNN1A, RORC, GPT2, SLC25A38, SBK2, GATM, VAX2, SPDYA, VAV3, OSR1, POU5F1, SLC38A8, MAFG, SLC10A6, MYH10, HSD3B7, C2orf81, LRP11, GEM, TEKTL1, CHRAC1, GLP2R, AIF1L, GPD2, COL1A1, KRT85, DNAI2, LRRN2, CDCP2, ERVFRD-1, TSSK3, SMPD4, RAPGEFL1, OST4, DONSON, PRKD1, STK3, C6orf132, ALS2CL, QSOX1, APOL6, LFNG, WFDC3, TMEM182, ELANE, RORA, CCDC141, RUNX2, COL2A1, GPC2, FAM184A, DENND2B, CHI3L1, CORO6, TFF3, LRRC8C, PEAR1, GLIS1, POMGNT1, HCAR1, TUBA4B, SYT5, ADAMTS19, PKD2, EPS15, PRKAA2, RHOU, ANKRD29, LNPEP, MGST2, TUBB, GRM8, BTC, HTR1D, MTSS2, PDE4A, PRSS8, POC5, HOXD10, HPSE, SOCS3, CCN1, OXCT1, EVPL, ESAM, CYB5R3, C8orf58, GSDMC, MOV10, PSMB9, QTGAL, ACOT7, HLA-DQA1, TNF, OTX2, FOXG1, GRM2, CFAP299, CCDC63, OR2F2, FAM167B, THRB, PAOX, SORT1, VEPH1, STAT5A, PIK3CG, C1QL1, SYNGR1, TMEM174, CYP2F1, REG3G, DIO2, KCNIP3, ZMAT4, PFKM, AARS1, PGA5, BCAS4, CHRNB1, GLDN, AIRE, HOMER3, ISYNA1, CITED4, PALLD, WNT1, SP6, SH2D4B, SERPINA5, CMIP, C2CD4D, RASAL2, FKBP10, TLR5, MYO1G, TAS1R3, JTB, PRR5-ARHGAP8, POU2AF2, COMMD3, HIGD1C, ENKUR, FAM124B, DUOX2, SPMIP8, DXO, SNX2, COLGALT2, LY6G6D, WWP2, CFAP45, KIF7, DHH, C1orf210, CIMAP1B, MYO1C, AJUBA, CLN5, NBL1, AVPI1, NUDT4B, C3, KLHDC7A, FYN, MYOM1, CCDC91, TRIP6, VEZF1, KRT6B, MGAT4C, TRIM10, ERI1, DRD4, C6orf15, ZNF658, CA3, ACAN, QSOX2, INHA, PRC1, CEP135, COMT, TMEM252, HIPK3, SPRR3, MMP3, C1orf198, TRIB1, BID, CRACDL, VARS2, C2CD2, APOC1, BAIAP2L2, IP6K3, TMEM50A, RAB4A, SMPD2, MC3R, KLB, DOT1L, HNRNPH2, P2RX7, RBM41, EGFLAM, CCL15, PRKACA, SLC45A4, IL40, WHR1, SCRG1, NINJ2, BTG2, SORBS2, CXCL5, PRDM10, LAYN, TRPC3, PGA3, GREM1, TRIM15, CAVIN1, DLGAP1, TINAGL1, DHRS12, OR2C3, AKR1E2, OLFML3, FYB1, GAB2, SGK1, COPS9, SLC7A2, CFAP90, PLEKHS1, KIR3DL1, SHISAL1, DTNA, MAPK10, VWA3B, LYRM2, MUSTN1, SHISA2, DISP1, STX11, SELPLG, SLC6A19, SH2D4A, NGFR, TSKU, SLC71A1, NT5DC2, CCR10, ANGPT1, DUSP8, RPS6KL1, ARMH1, DLG2, ANKMY2, CHID1, HDGF, ITGAE, TRPM1, ACACA, SALL4, TMEM185B, GPR75, PLCH2, PARG, CACNG6, EMX2, SERPINA12, COL18A1, ZNF280D, DNAH12, DUSP29, CACNA1S, AANAT, TRAPPC8, STEAP1B, SCAMP4, NFATC1, CLUL1, CD7, ANXA8L1, PALM2AKAP2, TNFSF10, CHST2, FXYD7, NR1I3, ASIC4, GAL, PPT2, JPH2, CD276, BBS2, GRAMD2A, RNASE7, KRT34, SPDEF, EPSTI1, TMEFF1, EGF, CNIH1, ICAM5, TLE3, SOSTDC1, KRT83, CYP26C1, TSPOAP1, CLDN16, KRTAP1-1, MRPS30, SLC17A5, PLD6, GAL3ST4, ARSI, ANKRD53, RAB17, LMO1, RGS22, SPRR1B, STUM, PRKCG, MUC6, PLAAT5, ADORA1, HAPLN1, LRRIQ4, SPPL2C, PNMA2, AGER, PRKCZ, TAFA3, FGF5, LRRN4, NEDD4, LDLR, FERMT3, KCNJ2, ADTRP, RTL3, MSGN1, PHLDA2, KRTAP4-7, KLHL40, MAP9, KRT31, STRA6, TMEM253, LINGO4, RHBDL3, CAPZA3, PDLIM4, TNNI2, GRIK4, CRISPLD2, IBTK, DTYMK, GALK1, CD58, KCNJ16, LGALS3BP, BCAT1, FGR, HHIP, SLC66A3, HIBADH, SOHLH1, OPTC, ALDOC, FRMD1, FGL2, TFDP2, NGF, IZUMO1R, ARL6IP5, MYL10, NCKAP5, BICC1, GNPDA1, LPXN, CD109, CLMP, CSF2, EVX2, AKT2, DAB2IP, AQP6, PYGB, PRPF6, CTXN3, SCN3B, CLEC1A, KDM3B, MYH15, IL23R, SAMD9, NPBWR2, OBP2B, ASB2, NEDD1, TGFBI, STEAP1, NDUFS2, CHRNE, IL1RAPL1, EPHX2, DLL1, CDKN1C, TM4SF18, TSPAN32, TM4SF1, ORC2, BTG3, NKIRAS2, ZNF385B, BTBD3, SLC41A3, AGXT, RUNX1T1, KRT4, CD59, PTTG1IP, RRP1B, CPM, KRTAP24-1, GNG10, KLF8, NFIA, P2RY11, FAM9A, CCL2, ITGB4, ICAM2, CDHR5, SDHAF3, SAMD13, C2CD4A, PAQR7, ZNF239, PCDHB13, ZBTB16, LMNTD1, OR51E2, SCT, C4B, TBPL2, NIBAN2, GPATCH8, PLEKHN1, ITIH6, DHX16, AP2M1, SLAIN1, CTDSP1, NRBP2, ADPGK, ME3, LARP1, NFIC, KCTD17, CHRM4, GGT1, MUC2, CARD14, PRR29, ITPKB, SBSPON, PDIA6, CDH13, UHRF1, KIFC2, KRT78, S100A4, SMOC1, PPP2R5C, M1AP, CLU, CACNA1F, H2BC26, MARVELD1, MIDEAS, KLHL2, MTHFD1, TPI1, CALML6, CD70, PRR15L, RANBP1, HLA-DMB, IDO2, TANK, SIX2, MYOC, DNAH2, DLK2, GABBR1, OR10A5, HOXA2, METRN, LIME1, PTGDR, BMP6, SRPRB, TAB3, NODAL, C10orf90, CACNG1, TRIM6-TRIM34, ARHGEF19, TUBB2B, TCIM, PIK3C2B, PRKD2, MX2, STAB2, GPRC5A, FGF11, DNMT3A, TP53INP1, RD3, SELENOP, FRMD6, PHLDB2, SYT11, NPW, SEMA3F, TGIF1, PLXNA4, FAM170B, LIMCH1, ADPRHL1, PPAN-P2RY11, MXRA5, DTWD2, KRT5, SLC22A1, AFF3, BATF2, SNUPN, CBY2, DBH, SAXO4, JMJD1C, H1-6, LBX2, FMOD, PAXX, TSPAN7, SEMA3G, OCIAD2, ALX4, LRP1B, ATXN7L1, NRG1, SLC16A14, HLX, BTNL2, GZF1, ITIH2, VIM
